Gene lists read by software from the paper's tables and supplementary files (Rummagene). Names were converted to human gene symbols, whatever the organism studied; row order is not kept.

Genes (26): AHSP, BCL11A, CAT, COL1A1, EIF2AK1, GSTA1, GSTA2, GSTA3, GSTA4, GSTA5, GSTK1, GSTM1, GSTM2, GSTM3, GSTM4, GSTM5, GSTO1, GSTP1, GSTT1, GSTT2, GSTZ1, HBA1, HBA2, HBB, HBG1, HBG2
Column: 97320630014252.nxml--Gene
Caption: of the affected tissues such as blood, bone, bone marrow, heart, liver and spleen (**Table 1**)  The candidate gene expression data in thalassemia uisng Expressed Sequence Tag (EST) Profile from TigerHBA1HBA2HBBHBG1HBG2BCL11AEIF2AK1AHSPCOL1A1CATGSTA1GSTA2GSTA3GSTA4GSTA5GSTM1GSTM2GSTP1GSTZ1GSTM3GSTM4GSTM5GSTT1GSTT2GSTO1GSTK1

Paper: PMC6077818
